Paper: PMC8042678
Gene lists read by software from the paper's tables and supplementary files (Rummagene). Names were converted to human gene symbols, whatever the organism studied; row order is not kept.

Column: 12865_2021_415_MOESM1_ESM.docx-0-Gene_ID
Caption: The details of these DEGs can be found in Additional files (see Additional file **1**)  Additional file 1: Table 1. 64 DEGs shared by the two comparisons of weakly and strongly allergenic 2S albumins and 7S globulins. 64 genes that were differently expressed when PBMCs were incubated with a pair of weakly and strongly allergenic proteins from the 2S albumin protein family compared to a protein pair of weakly and strongly allergenic proteins from the 7S globulin protein family
Genes (60): CD300LB, NTSR1, CEBPD, RSPO3, GK, G0S2, CCR1, SERPINE1, DAGLA, PRDM8, FAM124A, SLC16A10, PFKFB4, HS3ST2, CCL2, BMP6, VNN2, TNS1, CCR5, LIPN, CCL7, FUCA1, ABHD17C, HS3ST1, OSM, PDK4, P2RX7, HAS1, TNFRSF21, CEMIP, SMPDL3A, PAPSS2, EGR2, CDK1, IL24, GJB2, CYP27A1, RGL1, LAMB3, INHBA, IL19, TNF, ST3GAL6, FPR2, RASD2, ASB2, DUSP4, RHCG, RBKS, FFAR2, PLK2, FNIP2, CYP1A1, GJA3, SPINK1, TBX3, PDGFB, PPP1R17, CD163, MAMLD1

Column: 12865_2021_415_MOESM1_ESM.docx-0-Gene_name
Genes (56): CD300LB, CDK1, G0S2, PPP1R17, GK, CD163, NTSR1, TNF, GJB2, CEMIP, CCL2, CCR1, PRDM8, VNN2, RHCG, DUSP4, INHBA, FPR2, EGR2, BMP6, FFAR2, SLC16A10, P2RX7, RBKS, PDK4, SMPDL3A, PAPSS2, LAMB3, HS3ST1, ST3GAL6, GJA3, CYP27A1, SERPINE1, FNIP2, RSPO3, ASB2, TBX3, FAM124A, TNFRSF21, FUCA1, TNS1, IL24, PFKFB4, RGL1, OSM, DAGLA, SPINK1, HAS1, MAMLD1, LIPN, CCR5, RASD2, CCL7, PDGFB, ABHD17C, CEBPD
